Paper: PMC4552278
Gene lists read by software from the paper's tables and supplementary files (Rummagene). Names were converted to human gene symbols, whatever the organism studied; row order is not kept.

Column: 12864_2015_1824_MOESM9_ESM.docx-0-Unnamed_0
Genes (20): CHD2 E2F4 ELK1 JUND MAFK MAX MXI1 NFYA NFYB NR2C2 NRF1 RAD21 RCOR1 RFX5 SMC3 STAT1 TBP USF2 ZNF143 ZNF274
